Paper: PMC10561473
Gene lists read by software from the paper's tables and supplementary files (Rummagene). Names were converted to human gene symbols, whatever the organism studied; row order is not kept.

Column: NIHMS1933668-supplement-Supplementary_Data.xls-Endothelial_specific_GSEA-Unnamed_5
Caption: limited and extensive-stage SCLC patient biopsy samples (n = 20) (clinical characteristics summarized in **Supplementary Table 4**)
Genes (232): HEG1 TMEM43 ADAMTS7 PTPRB ADGRD1 ARHGAP31 ADGRF5 CLDN5 TM4SF1 ARHGEF15 ITIH5 VWF FLT1 NRN1 CLEC3B FLT4 NES HYAL2 RBMS3 CSPG4 NOTCH4 EFEMP2 CHST14 EFEMP1 CYYR1 GIMAP8 PTPRM SHE ESYT1 CDH5 TLN1 SHANK3 PCOLCE VEGFB RAPGEF3 MMRN2 DLL4 TCF7L1 RHOJ CLEC1A MCAM NAV1 TNS1 ATOH8 REM1 FAM110D COL5A3 PALM2AKAP2 GJA5 RAMP2 SVEP1 NPR1 ANGPT2 RUNX1T1 ELK3 CASKIN2 TINAGL1 CALHM5 AMOTL2 TBX2 FGD5 KDR SH2D3C EMCN TIE1 TRPC6 COL4A1 S100A13 CRIP2 FKBP9 PHLDB2 GIMAP6 CYTH3 ADAMTS9 PECAM1 GABRE FABP4 ICAM2 TMEM255B THSD1 ARHGEF17 EHD2 SEMA3G ARAP3 SCARF2 BCL6B RPS6KA2 LAMB1 ADPRH OLFML2B CALHM2 ACKR3 S1PR1 ACVRL1 PLS3 ANGPT1 AFAP1L1 ERG ENG JCAD CLEC14A FBLN2 COX4I2 PODXL COXFA4L2 STARD8 DOCK9 A4GALT BTNL9 CDC42EP2 SOX7 SLIT3 CAVIN1 GIPC3 APBB2 COL4A2 USHBP1 PDGFB LRRC32 GPIHBP1 GUCY1A1 RRAS ADAMTS15 HSPA12B CD81 PLXND1 RHBDF1 ECSCR PKN3 STARD13 TMEM204 ESAM ARHGAP29 ZNF366 ITGB5 RBMS2 ACOT9 RIPOR1 ADAMTS2 JAM2 CCM2L MFAP5 PDGFRL GNG11 SLC12A4 GJA4 CD34 TNXB GPR4 OLFML2A PLAC9 ISLR GARRE1 TMEM88 TSPAN4 PPFIBP1 CAV2 SPARC TANC1 TGFBR2 CHSY3 PRXL2C ADAMTSL4 PREX2 MEOX2 PEAR1 BMPR2 MYCT1 HTRA3 CCDC85A RASIP1 TMEM109 TNS2 VEGFC SOX17 EBF2 CALCRL ARHGAP6 WTIP LIMS2 ADCY4 ACVR1 COL15A1 CAV1 EPAS1 LAMC1 DIPK2B RFTN1 SOX18 NEK7 SASH1 CAVIN2 CPAMD8 HIPK3 TEK LTBP2 CRIM1 ADGRL4 DOCK6 VAMP5 ROBO4 HSPG2 LMCD1 LHFPL6 LAMB2 MAP3K6 GAS6 PHLDB1 EML1 BCAM CD300LG LGALS1 FIBIN EGFL7 TUBB6 C1orf198 CD93 MFGE8 KANK3 LDB2 FZD4 HIF3A PHLDA3 PDGFRB RBMS1 FBN1 LAMA2 FAM162B SHROOM4 TM4SF18 TIMP3 NRP1

Column: NIHMS1933668-supplement-Supplementary_Data.xls-Blood_vessel_development_GO-Blood_vessel_development_genes_significantly_upregulated_in_CDX_non-NE_cells
Caption: limited and extensive-stage SCLC patient biopsy samples (n = 20) (clinical characteristics summarized in **Supplementary Table 4**)
Genes (266): TCF7L2 ADAM15 NINJ1 ZC3H12A PDGFB CASP8 COL18A1 SMO PDGFA ANGPT1 TNFRSF1A HSPB6 ANXA1 RIN2 COL1A2 HOXA13 MCAM FBLN5 LIF FOXJ2 TNFAIP2 HIF1A PTN FAP GRN CALCRL TBXA2R SFRP2 AQP1 RORA CDH13 ENPEP RSPO3 HOXA1 PLCD1 COL4A3 RTN4 COL8A1 EFNB2 NOTCH2 CD34 MEOX2 OSR1 EPHA2 RUNX1 TNFRSF12A MEF2C ANXA3 NR2F2 ETS1 CFH RXRA ENPP2 ADAMTS1 ITGB1 FOXS1 FOLR1 HES1 SP100 EGR1 FGF2 SERPINB7 CCL2 NRP1 MMP19 PRICKLE1 F3 TBX1 LAMA1 PRKD1 FGFBP1 CTSH ROBO4 IL1B MYH9 FOSL1 COL5A1 COL4A1 FLT1 RECK ZFP36L1 ITGAV LTBP1 FGF10 CSPG4 TNFSF12 ADAM12 MMP2 CYP1B1 ANXA2 PDGFRA CD40 MYLK TLR3 JAK1 PTGER4 CXCL10 DYSF ADAMTS6 THBS2 EPHB4 PRCP WNT5A MYO1E APOH ADGRA2 C3AR1 JCAD CIB1 ARHGAP22 RNF213 RHOJ CAV1 ERAP1 GADD45A PDGFRB CCL11 HSPG2 PML TGFBR2 COL24A1 HMGA2 ESM1 MFGE8 ARHGAP24 SERPINE1 EDNRA VASH1 PKM LAMA4 PLPP3 PPP1R15A TMEM100 GPER1 VEGFC BMP4 SHC1 LUZP1 ELK3 CLIC4 MMP9 CCN3 TNFSF4 PTGS2 ACVR1 RRAS PECAM1 HK2 LRP1 EGF WT1 PRDM1 PRRX1 JAG1 PLK2 NEDD4 ANGPTL4 STAT1 PPARG GJA1 SPARC LOXL2 PTPRM PLCD3 PIK3CG TGFA EGR3 ITGB3 PXN CUL7 EGFL7 SPRED1 SPRY2 S1PR1 FZD4 IL18 CARD10 COL4A2 HAS2 FN1 ENG TGFB1 TIE1 SPHK1 ADRB2 EPAS1 ECM1 TBX2 ANPEP HSPB1 ANTXR1 PLXDC1 FGFR1 B4GALT1 THY1 SYDE1 PIK3CD ITGB8 C3 STARD13 ADGRF4 EFEMP2 RAPGEF3 STIM1 TEK GLI3 COL3A1 CCN2 GATA6 COL1A1 LOX CD36 GREM1 CALD1 EPHB2 LEPR RNH1 COL8A2 CREB3L1 EMILIN1 FOXC2 EDN1 HBEGF FLNA NOTCH3 COL15A1 EREG HEG1 IL12B CCBE1 PLAU FKBP10 ADAMTS9 TGFB2 THBS1 CCR3 SOCS3 NOG TIPARP GATA4 ITGA5 SRPX2 EGR2 YAP1 RGCC SH2B3 ITGB2 AHR PARVA LGALS3 NFE2 ANG HMOX1 HGF HDAC7 FGF1 SLC2A10 CCN1 ITGA7 APOE ADTRP WNT7B ENPP1 PTPRB ADM SLC1A1

Column: NIHMS1933668-supplement-Supplementary_Data.xls-Angiogenesis_GO-Angiogenesis_genes_significantly_upregulated_in_CDX_non-NE_cells
Caption: limited and extensive-stage SCLC patient biopsy samples (n = 20) (clinical characteristics summarized in **Supplementary Table 4**)
Genes (200): LEPR ARHGAP24 STIM1 PARVA SPARC PPARG LGALS3 GREM1 MYH9 THY1 GATA6 ITGB2 RUNX1 STAT1 TGFB2 FLT1 PTPRM HSPB6 PPP1R15A RORA TGFA STARD13 CCBE1 HGF SHC1 PIK3CD PLAU TIE1 COL8A2 ANGPT1 CASP8 CFH S1PR1 RNH1 ITGB1 RRAS ITGB3 ENG WNT5A CLIC4 CIB1 HDAC7 HMGA2 PLCD1 ADRB2 LIF MCAM PRCP NRP1 CD34 EPHB2 CSPG4 FLNA CD40 COL15A1 FAP C3 COL4A1 THBS2 ADAM12 PTPRB TNFAIP2 PTGS2 ANGPTL4 CCN3 MMP2 THBS1 TBXA2R ROBO4 COL24A1 EDN1 RHOJ SRPX2 ELK3 DYSF ITGB8 EGR3 FGF2 RGCC FGF1 GRN EGF ERAP1 CTSH HBEGF PDGFA CCR3 ECM1 PKM SP100 TBX1 MFGE8 ANXA3 FBLN5 JCAD IL12B SPRY2 ADAMTS9 JAK1 RTN4 CCL2 FOXJ2 CARD10 AHR TGFBR2 HMOX1 ANXA1 CALCRL PECAM1 ANPEP ADAM15 PML CYP1B1 TLR3 EPHB4 RAPGEF3 ENPP2 BMP4 ADAMTS1 HIF1A IL18 PLXDC1 TEK IL1B EREG ETS1 EPAS1 GADD45A HSPB1 EDNRA HSPG2 CCN1 SPRED1 TNFRSF12A FGFR1 CDH13 CD36 EMILIN1 ADTRP ESM1 SERPINE1 APOH WNT7B ZC3H12A ACVR1 CREB3L1 RNF213 SH2B3 F3 B4GALT1 HK2 PLK2 TMEM100 COL4A2 VEGFC ITGA5 ANG RXRA C3AR1 PXN ARHGAP22 AQP1 FN1 CALD1 TNFSF12 ENPEP VASH1 PIK3CG COL8A1 PRKD1 PTN RSPO3 ITGAV PDGFRB CAV1 EFNB2 COL18A1 LOXL2 SFRP2 MMP19 FGFBP1 COL4A3 MEOX2 CCL11 FOXC2 CXCL10 SPHK1 ADGRA2 GATA4 NINJ1 CCN2 MMP9 ADM PDGFRA EPHA2 TNFRSF1A RECK PLCD3 ANXA2 EGFL7

Column: NIHMS1933668-supplement-Supplementary_Data.xls-Coagulation_GO-Coagulation_genes_significantly_upregulated_in_CDX_non-NE_cells
Caption: limited and extensive-stage SCLC patient biopsy samples (n = 20) (clinical characteristics summarized in **Supplementary Table 4**)
Genes (58): GP1BA C3 F2RL2 ANXA2 CD36 SLC7A11 F2RL3 FCER1G PLA2G4A ITGB3 RAP2B PTGER3 TFPI ADTRP TSPAN8 IL6 THBD ANXA5 HNF4A F2RL1 PLAU FBLN1 SERPING1 CFH LYN APOH TEC PROCR TFPI2 SERPINE2 PROS1 PDPN PAPSS2 ADRB2 GAS6 PDGFRA TXK SH2B3 EPHB2 THBS1 CAV1 CD34 VKORC1 AXL F2R FN1 F3 CD9 PDGFA APOE TLR4 SERPIND1 ANO6 PEAR1 PDGFB TBXA2R PRKG1 SERPINE1

Column: NIHMS1933668-supplement-Supplementary_Tables.docx-2-Gene
Caption: were cut as 4 μm sections and stained by IHC for markers detailed in **Supplementary Table 1**
Genes (8): MYC DLL1 HES1 NOTCH2 MYCL NOTCH3 DLL3 DLL4

Column: NIHMS1933668-supplement-Supplementary_Tables.docx-4-Antibody
Caption: were cut as 4 μm sections and stained by IHC for markers detailed in **Supplementary Table 1**
Genes (16): GAPDH AXL COL1A1 ASCL1 NEUROD1 REST NOTCH1 YAP1 NOTCH2 ITGA11 VCAM1 PTK2 PCOLCE CD44 SLC2A1 CA9
